Gene lists read by software from the paper's tables and supplementary files (Rummagene). Names were converted to human gene symbols, whatever the organism studied; row order is not kept.

Genes (16): FLG, EVPL, KRT16, MET, CYP2E1, IVL, MUC6, PROM1, CFTR, MUC2, PPARG, KRT8, DSG1, APP, CDH17, PRKCA
Column: mmr-17-02-3069.nxml--Unnamed_0
Caption: 1 (PROM1), cytochrome P450 family 2 subfamily E member 1 (CYP2E1) and filaggrin (FLG; **Table III**)  Identified hub genes in the protein-protein interaction networkGeneKRT16CFTRIVLPRKCAMUC2APPCDH17MUC6METEVPLDSG1KRT8PPARGPROM1CYP2E1FLG

Paper: PMC5783528
